Gene lists read by software from the paper's tables and supplementary files (Rummagene). Names were converted to human gene symbols, whatever the organism studied; row order is not kept.

Genes (10): F8, F12, F11, ATP5PF, F5, F7, F2, F9, F10, F3
Column: sensors-22-01364.nxml--Code
Caption: release (%, Y3). The design showed fifteen formulations with three center points (*same composition) (**Table 1**)  Formulation composition of Apigenin-loaded hybrid nanoparticles and their effects on particle size, encapsulation efficiency and drug releaseLecithin(A) (mg)ActualValueF1F2F3F4F5F6F7F8F9F10F11F12F13 *F14 *F15 *

Paper: PMC8962971
